Paper: PMC3669416 (part 10 of 10)
Source: Rummagene, which extracts columns of genes from supplementary tables. Genes are given as human symbols even where the study used another organism, and not in the table's order.

Column: pone.0064838.s001.xls-mHTT-Unnamed_221
Genes (5): NFE2L2, NQO2, PARK7, RAC1, SPTBN1
